Paper: PMC12721125 (part 115 of 164)
Source: Rummagene, which extracts columns of genes from supplementary tables. Genes are given as human symbols even where the study used another organism, and not in the table's order.

Column: peerj-13-20467-s006.xlsx-c5_go_v2023_2_Hs_symbols-Unnamed_487
Genes (356): PADI2, IL4, NF2, RNF4, HLA-DRB1, PCYT1A, SLC40A1, PRTG, POP1, GLDC, KCNK2, KIF15, EIF3M, HOXB3, GNAT2, LAMA3, NR1D1, RNF123, GNAT3, MTOR, HYDIN, RPP14, GNAI1, EPHA2, ZMIZ2, NEU4, NEDD4, RING1, SSTR5, PNKP, NKX3-1, PIGB, SCNN1B, SMARCE1, LHX3, PTPRR, ZNRF2, SLC27A1, TP53, SLC24A2, HCN4, PTPA, PMS2, UCN2, DSTYK, FOXA3, NTRK1, KCNK15, IL17F, NANOGP8, FKBP1A, RNF41, IL1B, NLRC5, GNAI3, SERPINB9, WASL, KMT2D, PPIF, RFC5, MAPK8, TRARG1, NRK, IFT74, SCN7A, SYNGR1, PCDHGB5, VPS4A, TOM1L1, PAF1, MMP19, KRT71, VCL, OPHN1, VSIR, GCSAML, ITGA6, ERP29, LEFTY1, MX1, FGD2, TRPM1, SPIRE2, ID1, STON1, HOXD10, PPP3R1, VEGFA, LEO1, NTF3, HK2, SREBF2, SLC39A12, TGFB1, XPC, USP9X, STK4, SDCBP, GAP43, GHR, NAA16, ING3, ERCC6L2, NKIRAS2, PROCR, SOBP, OR2T5, WFDC8, WDR77, NBN, NFKBIZ, MYL7, GALR1, H3C3, VDAC1, PPARG, HRAS, SPRY1, SETDB1, DNAH9, SEMA6A, PTEN, PROX1, FAIM2, IFNA1, SPTA1, TUBB3, OCA2, EXOC4, OXA1L, UTS2B, SERGEF, TESMIN, KCNK6, RTP4, TOX, NSD2, PLK1, EFTUD2, SPPL3, SLC41A2, MAPK15, RIDA, RALY, SLFN14, DDI2, TRAP1, PPAT, GRIN2B, PI16, TRIM65, FANCM, F8A1, EDNRB, TLE2, IMPA2, GATA1, TSC22D3, GPR65, IK, OPN3, FNIP1, TNRC6A, NALF1, PLCL2, SLITRK5, NFIX, USP50, RNF167, OVOL2, UNC93B1, SEPTIN10, TOMM7, PCGF5, MAPRE3, IL12B, TSC1, PRKAR1B, FSTL1, PMVK, KDM5A, IFT52, ERGIC1, OR6C68, DTX4, EHD4, PDE4B, XPOT, VPS4B, TADA2B, NFAM1, SLC4A2, SCIN, ZBED6, YWHAH, ITGA2, PIGR, NADSYN1, PREX2, IL23R, TAMALIN, NEDD8, LRP8, HAUS3, INHBA, ZBTB16, LILRB1, SRMS, SLC11A1, STRN3, TMEM11, PTGES2, MCM6, RAB18, EPCAM, SCRT2, PAK1, PKM, RMP64, SEMA3C, TRIM37, OR2T34, MEIG1, HEXB, GJA5, MRPL9, MGST2, FFAR4, GCLM, TNFSF15, MCMDC2, IL23A, MARF1, H4C15, LMNTD1, IL7R, FGF11, KCNIP4, MAOB, TMEM165, SLC1A1, FAM110B, RAB8B, KIAA0586, VAV1, ZNF207, SRSF6, MRPL38, RHOG, HAPLN2, STX1A, GOPC, RXRA, EMP1, JAK2, SEMA4A, SSH1, KLK2, HRH1, SNF8, TSPO, NDUFAF2, IFNA5, ITGB1BP1, STK17A, SYT7, INTS7, SFRP1, NOS1, IL34, NCOA4, RANGAP1, NPR2, GSKIP, P2RX7, H2AX, FEZ1, WARS2, CYP4F3, NEBL, PHGDH, NDUFB5, EPHA5, PTPRS, HGF, LIPA, LDHD, SPATA2, PAX6, HBS1L, FKBP6, TRPC4, MRNIP, ITGA4, ZFYVE9, RARA, GMFB, GNRH2, MSL1, PRDX4, DGKA, TRAPPC4, F3, KIF5A, ERN2, RFFL, RBBP8, PGK2, MECP2, MAP3K7, EPS8L3, DNAH8, SLC15A1, PARP3, INSYN1, SLC6A4, MMP9, MAP3K13, ZEB2, SLC38A2, FGF13, TAMM41, DTX3L, SIRT7, PTBP3, UBXN2A, EPHA8, LARP4B, PALLD, LY75, FGF18, IFNA6, GABRE, RUVBL1, KLRC3, TPRA1, TLR8, LILRA2, KCNE3, PIN1, PNPLA2, RAB21, SCARA3, FZD1, MYCBPAP, PLA2G6, FFAR2, SETD2, VIRMA, SEMA3A, MTARC1, LYN, LMCD1, SPCS3, SMC3, GRM3

Column: peerj-13-20467-s006.xlsx-c5_go_v2023_2_Hs_symbols-Unnamed_488
Genes (350): NFAM1, SYTL4, SGCB, YARS2, EXOC7, KRT72, KLRC4, PACSIN1, SETMAR, FKBP1B, PCDHGB6, GDF2, GPHA2, EMP2, IRAK1, TRPC6, SPATA20, TREX1, EPHB2, SERP1, OXSR1, TBC1D20, NKX6-1, PAK2, PYDC1, RAB19, STX1B, PROSER3, ITGA8, SLIRP, HAUS4, SLC4A3, TP53, TREM2, STRN, RMND1, POP4, RAP1GAP, VIL1, EPDR1, PTPRT, KIF5B, MX2, TMEM126A, NAA20, STK17B, RHOQ, RNF19A, GJA1, KCNK7, FAM151B, TMEM174, EFNA5, PNP, FABP1, KCNH2, MRPL39, RFT1, SMC4, EPPK1, DNAI1, SETDB2, LHX4, NTF4, EID3, TWF2, TSPAN32, SFRP1, UCN3, KCNQ1, MAP1B, ZFP36, FGA, GAS6, GRM4, GRM5, MRPS11, MTARC2, PARP4, LMNTD2, IL1RAP, RAB3A, MAPK8, KLK3, IL26, MIF, GJA8, SLC41A1, RBM46, ID2, IL23R, NDP, PTPRO, NINJ1, SLX4, PPM1F, PAFAH1B1, SLC24A5, EIPR1, GP2, TOMM70, NDUFB6, YAF2, SPRTN, EREG, SLC15A2, NFATC2, NOTCH1, SLC38A3, EIF4A1, PIGC, SPRY2, TP63, GALR2, LEP, PUM1, MUC1, SOD1, VPS4B, P2RX7, PTPA, ITGA5, MCRS1, FAM110C, PPT1, LARP7, WBP11, MEIOC, ERGIC2, IL4I1, OPN4, INPP4A, NQO1, GSTP1, RORA, SV2A, SFRP2, PRPS1, HCRT, SLC39A3, SRF, YEATS4, GNAL, SRC, FFAR3, SLC23A1, UBXN2B, PNPT1, VCL, PLAG1, NANOGP8, ST3GAL4, SLC8A1, NOBOX, UTS2R, IARS1, FGF2, TLE3, PIAS1, SEMA3E, RFNG, KDM5B, NFKB1, NELL1, ZDHHC12, SRPK1, SLITRK6, GLMN, NANOS1, ITGA3, STC1, PRKAA1, PINK1, DUSP6, MAPK1, SEMA6B, VPS54, PAX8, MAGI1, SETD2, ING4, JAM2, F8A2, OPRK1, NECAB3, INPP1, PHYH, OR2T35, TSC2, LAMB1, ZNF541, PLCXD1, RTP5, KCNK16, VPS51, PPP6C, TF, PDE4D, IL17A, ZBTB7B, SERPIND1, PALS1, NKX2-3, SMC5, SELE, MSL2, DUSP1, PSEN1, RNF40, PTK2, RNF125, NAMPT, PGM2L1, PAK4, NCAPD2, HGSNAT, HRH2, TRIM54, MAP4K4, PLA2G1B, GABRG1, WDR41, SEMA3B, OR6C70, ERBB2, SCN8A, RABEP2, MAS1, TSC1, FAP, MARCKS, IFNA7, ZNF451, RTN2, HAPLN3, GNAT3, FGF14, H3C4, GOSR1, PRKAR2B, LILRA3, MMP2, CYP4F8, IL36B, SCLT1, SEPTIN11, TLR9, SLC41A3, RIPK2, PCYT1B, SLC24A3, FOXC1, TNRC6B, NR1H3, PRKACA, PPP3CB, MED1, JAG1, PCGF6, LRCH4, GOLGA2, DNAH9, PAGR1, DUOX1, HRC, PPCDC, FNIP2, TPCN1, GATA2, MMRN1, IL1A, FXN, LPAR1, PIP, FLI1, IFNA6, USP15, SNX18, GCN1, NF1, LEMD3, KIAA0753, HDAC6, GMFG, SCNN1D, STAT1, SPG7, TTR, SYNGR2, KIF16B, INSYN2A, MAPK9, RAMAC, SLK, HAMP, LEMD2, INPP5F, VEGFC, HLA-G, LY9, SCAF1, OR2T6, STON2, RPP21, ERP29, NRP1, TADA3, FGD3, LRPPRC, HOXC11, RBM3, POLG2, ERP44, H4C16, VTCN1, MYO10, HK3, FGF12, NEDD4L, FAM124B, NALF2, POLA1, MST1R, EPHX1, IFT57, MAPKAPK5, SPO11, IL18, RUVBL2, KCNJ1, DGKB, HOXD11, WFDC9, FZD6, MCPH1, SELENOK, TRPM2, NTRK2, IGFBP5, OXTR, TSLP, TGFB2, LOXL3, VAV2, SCARF1, HGS, KMT2E, IFNA10, MKKS, GPRC5B

Column: peerj-13-20467-s006.xlsx-c5_go_v2023_2_Hs_symbols-Unnamed_489
Genes (349): SERPINE1, SLC45A1, RBP4, GJA9, SMAP1, PRKAR1B, SLC26A7, MDC1, HAUS5, PAK2, SPRY3, LILRA4, GDNF, SEMA6C, SEMA3C, P2RX2, GDI1, POLDIP2, SLC38A5, PTK2B, LHX5, SND1, KDM6A, IHH, RILPL1, STX2, FGD4, RPS3, SDCBP, INPP5J, TGFB3, RNF19B, OR6C74, ITGA4, PCK1, SCAMP1, EMD, PYDC2, NF2, NTRK1, H4C2, ESCO2, EIF4A3, IFT74, NR0B1, VPS52, SCNN1G, HSD11B1, GNAZ, GABRG2, HHEX, PARP9, MAPRE2, SPATA22, SLC23A2, GPER1, MAP6, VASP, ST14, NFATC4, KCTD12, STK3, PJVK, SPON1, IRF1, SELENOS, RGP1, KRT73, PLCB1, RAMACL, LEMD3, TRPV4, SOX2, TTC8, HLX, FFAR4, HPSE, IL17D, ZBED1, MUC21, NEDD9, TRIB3, RAB8A, TFAP2A, PACSIN2, IL1B, LAPTM5, FADD, HAND2, FOXRED1, DNAJA1, FGF13, KCNJ10, TACR1, RNF139, TMEM178A, NKG7, PSEN1, MYH3, ZSCAN21, VRK1, ERRFI1, LYN, FZD9, HECW1, SCNN1A, PCDHGB7, CYP4V2, NRP2, SEMA4C, ZNF598, VILL, ITGA6, SYAP1, TRIOBP, NOTO, TTBK1, KCNK9, PUM2, SCG2, UBXN4, RPP25, ERBB3, FYN, MNDA, ZFP36L1, KCNK17, SMAD4, WFIKKN1, STK39, NLGN1, SRFBP1, TNRC6C, NAPEPLD, EGLN1, PIEZO1, FKBP1C, RNF126, RHOBTB3, ERGIC3, DGKD, UQCC3, DUOX2, POLR2A, NLE1, TP53BP1, IL27, HAPLN4, PRG4, GNAQ, NDN, STC1, PPT1, NFIL3, KIF11, GATA3, XAB2, PTPRT, PHKA1, SLC44A4, ING5, SLC15A3, PANK2, PRTFDC1, TERB1, IFNA13, RABGAP1, HOXD12, SH3PXD2A, INPP4A, SOS1, GALR3, GRN, LEPR, NEDD8, GNAO1, SRF, H3C6, GOLGA6A, OXCT2, MRPL4, JAM3, SLC8A2, TRAPPC2, USP17L2, MARK4, POT1, STAT3, YAP1, OR2T4, SMG1, PGM5, IL4, ZDHHC2, NCAPD3, NTSR1, TPCN2, KIF17, RAB11A, NHLRC3, RNF41, TMEM126A, F8A3, PAK3, RBM8A, DNAI3, HECTD1, MAPK1, MLST8, MAPK3, TPR, EPHX2, KLRC4-KLRK1, FARP1, TTLL12, EMP3, INPP5B, EPHA1, SETDB2, NR1H4, SGK1, TRPM3, FGB, POP5, NDUFA13, PAK1, NCS1, WBP4, RYR2, DUX4, WNT11, SNAI2, MSL3, NANOS2, PIBF1, TRIAP1, ITGAX, FLYWCH1, RLIM, SPOUT1, NAA25, RAB1A, HIF1A, MRPS12, MT3, NFX1, ERFE, TMEM126B, NOTCH2, GJC2, OR2T7, UCP1, RYBP, LBP, PPCS, PIGF, PXN, TAF10, EIF4A2, FAM161A, PRKACG, SF3B3, SLC24A4, VEGFA, PTBP1, LRRC10, PCYT2, MMP20, NEO1, GAS7, ID3, GTF2H1, PALS1, ORMDL1, TLE4, VPS13D, GLS, MAST2, LPXN, VAV3, IL1A, SNX30, LMOD1, IFNA8, GPSM1, GOSR2, PRKCG, MEF2C, SYNJ1, EPS8, SHH, WNT10B, SLC4A4, PPP1R12A, SUFU, NEMF, LEP, FBL, KLK4, FGF16, RASGRF1, GRM5, TSPAN6, VSTM5, VHL, IL4R, MEIOSIN, MAPK9, HKDC1, EPO, EXOC8, SLC45A2, SCN9A, INSYN2B, SFRP1, GPHB5, PRDM1, PLCXD2, UCHL1, KIF5C, FAM162A, SRPK2, FGF21, PKD1, STUB1, MAGI2, HRH3, TBC1D4, PARP3, ZC3H12A, MAPKAPK2, FOXF2, LRP8, IL1RAPL1, LPAR2, SEPTIN12, IARS2, PPARA, PLAGL1, PCMTD1, IFNA7, SETMAR, KPNA1, LGR4, NDUFB7, NHERF1, JAK2, MYO1D, SELENOK

Column: peerj-13-20467-s006.xlsx-c5_go_v2023_2_Hs_symbols-Unnamed_490
Genes (355): TAF12, ITGA2, SLC15A4, NTRK2, KIF23, NCAPG, MIMS1, SLC8A3, PSEN2, HMCES, PDE8B, TTLL12, SLC27A2, RAB1B, LETM1, LAX1, RNF128, DNAJA2, HECTD3, RPS6KA1, SDCCAG8, IDE, SGK1, PARPBP, MMP21, FGF9, NDUFB8, SPPL3, WFIKKN2, NKG7, SLC25A1, POLR2G, SAMD1, PARP9, JMJD6, NELFA, GPI, NLRC3, PANX1, IL4I1, SCN10A, SLC45A2, FGF1, VMA12, GPIHBP1, IL2RB, LEPROT, VGLL4, MEIOSIN, ID4, RBPJ, PKD1L3, MASTL, NEURL1, FZD1, PUM3, DGKE, ESYT2, RAC1, SERPINB5, ZNF304, PTCH1, PREB, NEU2, DNAJA1, KLRD1, POTEE, FGF8, PPARGC1A, TRIM28, LRRC27, STAT3, PTOV1, ZC3H8, FAM161B, FAM162A, IFNAR1, HINT1, NLGN2, F9, SLITRK6, KCNK18, STX3, FKBP2, NEDD4, TFF1, ENPP1, IFNA8, MAPRE3, MAPT, IL6, NFKBIA, IKBKB, RNF2, TREM2, KCNMA1, MTA1, NPNT, OR2T5, HAS2, EGLN2, ITGA5, POP7, TYRP1, STK4, TRIM45, MORN2, VPS53, TBC1D5, FOXJ1, SELENON, SLC24A5, MAPK3, GPD1L, STING1, ERN1, SYN1, HHIP, SPATA24, LILRA5, ULK1, DYNAP, SH2B2, MMP13, TRIM35, H3C7, EPHX3, PARVA, HLCS, SERPINE2, STRIT1, LFNG, PITX1, SNX1, THBS4, UBXN6, NF1, TACR2, VAV1, EPHA2, SCN5A, RPP30, GOLGA6B, SMAP2, VPS18, PLCB1, GNAQ, GATA2, TRPM4, ZBTB1, RMND5A, PKLR, VIL1, COXFA4, GLG1, GABRG3, NAA30, GLS2, FGF17, GPHN, SFRP2, UCP2, ELOB, GRM6, TRIM16, MRPS14, NIF3L1, GTPBP4, SMG5, USP18, MARCHF1, MERTK, WDR33, VPS35, LRRC14, KLK5, SETX, PPIP5K1, TOB1, LHX6, LPAR3, STAMBP, EMX1, INPP5F, SUMO1, HSD11B2, VTA1, KIFBP, RNF43, SEPTIN14, RAB14, XPO1, MEAF6, TSPAN33, ITGA7, SELENOS, LMOD2, RARA, RAB6C, SPRY1, WARS1, GSAP, SNX33, YEATS2, SLC44A1, PALM, HECW2, KRT74, P2RY1, EXOG, PRKCZ, G3BP1, STK24, NAPRT, PYCARD, HAUS6, TRIM13, FARP2, PPP1R14D, EPPIN, MYOT, GDI2, LHX1, GRAMD4, MDM2, SF3B5, SOX1, KCTD16, URAD, SPAST, HOXD13, PRF1, RIGI, TRAF6, TMIGD2, NR4A1, MRPL40, NPAS2, ITGB4, SCNN1B, USP50, IRX5, MAPK14, PARD3, TULP3, NEUROD1, SEMA6D, PRKAG1, H4C3, SRPK3, MSL3B, MAGI3, KCNJ11, FGF14, ETAA1, PAFAH1B1, SCIMP, HRG, EIF4A3, ZDHHC3, NT5C2, PRXL2B, SELP, LDLR, OMP, ERBB4, IL1B, IL27RA, MYADM, NFKBID, PLCXD3, GATA6, PNPLA3, MMD, ERBIN, ZNF738, KCNJ2, IFNA14, PAX2, SYP, TXK, KDM6B, DUOXA1, CYP4Z1, RET, IL1RAP, FMR1, GFUS, TLE6, NFIB, FSCN1, PRKAR2B, TMEM135, MMP11, SRRT, GJB1, PKD2, FBLN1, SEMA3D, KPNA3, MYH4, MKLN1, SPRY4, SLPI, NLRP6, NANOS3, GNB1, ROCK1, LYNX1, SH3RF1, PARK7, JCAD, PACSIN3, NR1D1, FGB, HAPSTR1, MTHFD1, WNT3A, PICALM, OR6C75, ZW10, WAS, STX10, MAPRE1, PYDC5, INPP5K, OR2T8, ORMDL2, IL17F, PCDHGC3, SENP1, PPARG, SLC46A1, FGD5, RCVRN, DUSP3, PCK2, KIF18A, PHKA2, RHBDD2, RILPL2, INPP4B, TERB2, HRH4, SLC4A5, TRPM2, SMO, PIGG, IGF1, LRCH4, SOX10, PCNA, NLK, INHA, PRKCD

Column: peerj-13-20467-s006.xlsx-c5_go_v2023_2_Hs_symbols-Unnamed_491
Genes (347): ITGA2, WNT5A, GPER1, PKD2L1, FGG, GNAS, PLP1, IL4R, NLRC4, METTL21C, POTEF, ITGA7, MIMS2, SEPTIN4, IL6, MARCHF2, PRKCE, PCNA, RELN, PSAT1, TRPM5, INHBA, GATA3, SERPINE1, PKP2, ERMN, KCNMA1, MAPRE3, NFKBID, STX11, GOLGA6C, RCN1, IFI16, XBP1, CYP51A1, OR2T6, POU4F2, TXNDC17, RUNX1, TAF2, PRELID1, HIC1, INSR, VPS4B, SCNN1A, VSTM4, ZNF580, MCM8, SYPL2, NFIC, IL2RG, SLC45A3, STRN3, SNX2, ITGB6, SERPINE3, KIRREL3, TWF1, FKBP8, FGF18, HK1, RNF10, XRCC5, FOS, PRKG1, MCM3, SETD2, NEU4, MMP23B, ETNK1, NDUFS7, OR6C76, TNF, EPHA3, MAPT, HMG20B, RHBDF1, FAS, STX6, ZMYND8, SEPTIN2, CIMIP2A, DGKG, SLC27A5, NLRP5, SEMA3E, IL2RA, LETM2, NR1D2, SHB, VTI1B, PPARA, OR2V1, PARD6B, INPP5A, WDR77, TARDBP, NETO1, RPP38, NTRK3, ROCK2, GRM7, UACA, SPRTN, MTA1, HMGCL, SGCB, ESD, EVI5, LRPPRC, TLE7, FUS, NCAPG2, SLC4A7, PPIP5K2, SMG6, SLC25A10, PTPN22, TSG101, LYPD1, RGS7BP, SPC24, WASF1, MRPS15, SFRP2, HAX1, NAXD, THNSL2, LRRC19, SOX11, SYNDIG1, GPIHBP1, EPRS1, PLEKHH2, NFKBIZ, ITGB1, KPNA4, SEMA3A, GAS6, PACRG, PLA2G1B, RAB35, PDGFA, MECP2, RAB7A, SOX14, OPHN1, HOXD3, MYF5, NF2, GBP1, PARP3, MAP2K1, YY1AP1, FBLN5, RBBP6, ELOC, RAC3, FGF16, FGF10, KLK6, NCAPH, EXOSC1, SEMG1, DNAJA3, MSRB1, PCDHGC4, FGF9, PPP1R15A, RNF213, THEM4, EGR1, SLC4A1, ZC3HC1, IL5, ITGA8, NPAS4, NEUROD2, PLCZ1, SMOC1, GPI, LRP8, SHC1, KCNK2, VCP, LEPROTL1, HSF1, METTL14, RNF207, STK10, KCNMB1, TRIM24, KIF2C, GDPGP1, HAVCR2, PAFAH2, UCN, MLC1, ULK2, TWIST1, SMAD1, HSD17B12, VPS54, FZD3, IFNG, RNF13, FAT3, GSK3A, JUN, NUGGC, RAB29, MMP14, MTHFD1L, IL6R, PTEN, GHRL, TRIM39, KRT75, KLRK1, N4BP3, WAS, NIPBL, LEF1, IL10, GLUD1, TMEM14A, SRSF3, LGALS1, SLC16A1, PAXIP1, SCNN1D, IGF1R, H4C4, RAC2, MYH8, GLI1, GPRASP1, VAV1, NPC1, GATA1, PIGH, IFNAR2, SMURF1, IFNB1, PAK2, DYNLL1, NELFE, HERC2, SPATA25, IFNA16, ZWILCH, SMCR8, QTRT1, TRIP11, TMEM203, MAPK8IP2, EIF4B, PPEF2, LPAR4, SART3, ERFE, NDUFB9, PRKCB, PPAT, DUOXA2, STXBP1, MORN3, TRAF2, TF, PHKG1, GABRP, MRPL41, FOXJ2, SCN11A, KIF18B, SEMA7A, GJB2, NLRP12, PAM16, INS, HS2ST1, LRRC61, SPRY2, TRIM17, MMD2, LHX8, PSMA1, STX1A, TRH, TRPV4, STAMBPL1, ENPP7, ETV5, FABP1, USP27X, SIDT2, LCK, PARP9, WASF2, ILDR2, NPR2, GREM1, HEPH, ENAH, TRRAP, NAA35, NT5C3A, NEUROD1, RAC1, DNAJA4, PURB, JUP, ZDHHC2, ZNRF1, STAT4, RNF44, LHX9, UCP3, ORMDL3, PPAN, GNB3, UBXN7, KCTD8, SEC14L1, MAVS, PRKN, STPG1, HAUS7, FGF1, FGD6, PDCD6, H3C8, MTCP1, WNK4, VAV2, KCNJ12, SLC4A3, PKM, SRC, SNX4, PAX5, TFR2, DUX4, KIF24, NMU, LILRB1, SGO1

Column: peerj-13-20467-s006.xlsx-c5_go_v2023_2_Hs_symbols-Unnamed_492
Genes (350): GOLGA6D, GBP2, ZNF703, SEMA5A, PCDHGC5, MSTN, GHRL, GPIHBP1, SATB1, PORCN, IL33, TSPAN15, LILRB2, NKAP, NFE2L2, PLAUR, NEUROG1, NEUROD4, OAS1, STX1B, HIF1A, MARCHF7, TAF4, INPP5B, METTL3, RALA, JAG1, HERC3, ZWINT, IFNE, SPATA31A1, IFNB1, PRELID2, MAP2K2, QKI, SNAP25, SGCD, CYP7A1, PLA2G10, NHEJ1, ELOVL6, SIRT3, LRRC14, LGALS9, XCL1, LGMN, RNF5, OR2V2, RACGAP1, GABRQ, KCNJ13, FGF19, NMUR2, GNG13, PAQR3, UBXN8, ZFTRAF1, OR2T7, LSM14A, WFDC1, GRHL2, KISS1, LPAR6, THPO, KCNQ1, PPARG, NHERF1, TRIM41, PRM1, HS6ST1, NAA38, NPC2, TANK, SLC34A1, TSC1, NFKBIZ, SLC4A8, NFKBIE, VSTM2A, MARCHF3, PLCB1, UNC5A, PBRM1, PDGFB, UCP2, LETMD1, ZNRF2, NR1H2, EPS15, NMB, KLK7, NCDN, ITGA3, RET, SERINC3, HMGA2, MYO10, PLRG1, SOS1, LIF, PDCD10, MGARP, IFNA17, PARP6, LILRB4, KLF4, NCAPH, PPCDC, LGALS3, RABGEF1, TP53, QTRT2, MAPT, SMG8, HOXD4, RAB20, RSF1, TRPS1, PHKG2, FAT4, HBEGF, SEPTIN3, GSK3B, MYO18A, ENSA, PLD1, NR1D1, ILRUN, ITGB3, STX12, PSPH, PTPRM, TIMM10, TFRC, ERG28, PIGK, PAQR5, GATA1, SEMA3F, MARK2, INSM1, WASF1, DYNC1H1, TYK2, STXBP3, IL2RG, UGT1A1, FOXJ3, POTEI, MTHFD2, IL5, SCNN1B, MRPL42, MRC1, MSRB2, RBFOX1, NPTN, IQGAP1, SERP1, IMPA1, TMEM38A, HMGCLL1, SSB, MTA2, SUZ12, SLC4A10, PTGR3, FZD9, EXOC1, IL13, NEDD4, GLUD2, WASHC1, FHIP1B, PRKCD, RUMY1, SMAD2, PRKCG, MCPH1, NETO2, FLNA, PPIA, MME, FGFR2, WDR83, GHSR, SMOC2, SHOC2, EXOSC10, ERN1, LEF1, GNAT1, ESAM, ENC1, GPNMB, GJB3, MEI4, SYT1, SEMA3B, TRPM6, IL4, PPP1R15B, MRPS16, VAV3, FBN1, HAUS8, RIN3, TWSG1, RPL10, HSP90B1, STAT5B, FADD, UBA1, H4C5, PAK3, XRN2, TBX3, SERPINE2, KLF1, IHH, FGF23, SNX7, KNG1, NCAPH2, SULT1A3, SOX2, IFI27, MBD1, INIP, SLC16A3, STAM, EIF4E, VANGL1, GBA1, PSMB5, EHD1, SCN1A, KIF27, FOSB, RPP40, FXR1, GATA2, ESR1, SHH, WASF2, ETNK2, NLRP6, MCM9, SLC45A4, VAV2, RHEB, CIMIP2B, NEURL1, SYNPO, PRKAA1, KCNMB2, HSD17B2, EPHA4, GLI2, PRNP, SCNN1G, MTOR, NTSR1, KRT76, SLC25A11, TNFAIP3, SNX5, MOSPD2, RAB3IP, RUNX3, RDH10, RNF130, FGF17, NAXE, SETDB2, SGO2, PAX6, OPRK1, USP17L2, SLC4A4, DYRK2, KIF19, USP29, KPNB1, PAXIP1, RNF103, HEPHL1, DUS2, SPC25, NLRC5, JUNB, OSBP, FGF18, FASLG, DGKH, TRIP13, STX7, PAXX, SOX15, XBP1, TRAF3IP2, GRM8, NTRK1, DNAJA4, PAFAH1B1, INCENP, IL6ST, EXD2, RAP2A, SMG7, STAMBP, NDUFC1, XIAP, ZDHHC21, PDSS1, LRRK2, GRAMD1A, PPT1, KANK1, H3Y1, PLCB2, DNER, ZBED1, FGF10, ITGA9, SGF29, OR6F1, LRRC49, KCNK3, SRC, STK11, LYPD2, MMP24, TSPYL2, ITGA8, SEPTIN6, STYXL1, HK2, SERPINF1, TFR2, IFNGR1, PPARGC1A, MEIOC, VNN1, TRIM28, TMEM186, PAWR, TRIM21, RNF216, PDE2A

Column: peerj-13-20467-s006.xlsx-c5_go_v2023_2_Hs_symbols-Unnamed_493
Genes (343): IQGAP2, PPT2, STAT1, PRM2, MMP14, YBEY, NGF, HERC4, SGCG, MYO19, NCAPH2, ZMIZ1, TGM2, NEDD4L, SLC4A11, RAB7A, PDSS2, HTR1A, ENY2, SIGLEC15, ELP1, NTRK2, SEPTIN4, NGLY1, PDE4D, PRKCZ, FIS1, FGF19, SCN1B, USP38, LSP1, TRIM22, LIG4, TMEM38B, LYPD3, OR2W1, KCNK4, GOLGA8A, HK3, SULT1A4, SLC71A1, GNG3, GJA1, RAPGEF2, KREMEN1, OR6J1, PBX1, MMP25, GRAMD1B, HOXD8, ERP29, HSBP1, H3Y2, RNF6, KLF7, CIMIP2C, MBP, TRPM4, PAQR6, TAF5, INF2, TTF1, HNF4A, PDCD6, SLC24A4, NR1H3, PPP1R1B, IL10, RAE1, PRELID3A, DUSP10, SRGN, GBA2, FBXO5, WASHC2C, MRPS17, USP50, SETX, NOD2, KISS1R, HES1, LEP, GPRC5A, RPL13A, TRERF1, UBN1, GATA2, VEGFA, ERLIN1, STAT3, HCK, SNED1, SLC17A1, LRRC19, NR1D2, INO80, TTC28, ODAM, NPRL2, ESR2, INSR, TASP1, NF1, VAV3, MCL1, KIF2A, ENKD1, ESPL1, MAP4K4, IL6, RNF11, LRP2, TRPM7, IFRD2, IL17A, SFRP1, STX16, ULK1, RGMA, UBE2K, STXBP1, RNF217, NKX2-1, PPCS, OXSR1, NNAT, XCL1, GPM6A, RHO, WDPCP, SCNN1G, NMNAT1, ZNRF3, TACC1, SAMSN1, EXOSC2, NAA50, MTM1, PIGL, MOXD1, PI4K2A, SPATA31A3, SNX9, PLD2, TYRP1, ZFPM1, MARK2, EIF4E1B, FGF18, FGF16, PRKAA2, RAB21, SERPINE1, NDUFA1, IMPA2, RAP1A, DNHD1, TH, GNAT2, KCNMB3, GJB4, FGG, FOXL2, STK16, PALM, PARK7, PAX2, YWHAQ, MEIS2, WNT11, PRR12, SMPD1, IL4R, MUL1, SPDYA, MTA3, ING1, SESTD1, PRKD1, OPRM1, GLUL, LTF, NFX1, FLRT1, SOX9, SIK2, OR2T8, PTH, LIF, PAXIP1, EPX, MRPL43, NCF1, NCOA1, NDUFC2, RAC1, MEIOB, TRIM72, LILRB4, STAT6, MGST1, SYCE3, UCHL1, KRT77, NLRP1, SOD1, G0S2, LIMD1, TRPV4, ITGAD, GLI3, TRAF5, MARCHF8, FANCG, SYT11, MSX1, EHMT1, HAX1, PBRM1, MRC2, MCMDC2, PTPN20, GSN, PLD3, NKAP, INPP5D, PLCG2, PCARE, EPHA7, SULF2, PDK4, PPM1E, XRCC6, SPDL1, FGF2, RAB11FIP2, PCLO, TIMM10B, POTEJ, UNC5B, RGS12, SEMA3C, UGP2, PLA2G15, RARA, SATB2, SLC46A1, G3BP2, KDR, GABRR1, SGTA, SIRT4, KCNJ14, SLC25A12, EXOC2, MARK4, WNK4, GATA3, EZH2, DYRK3, FOSL1, NEUROD6, VPS9D1, MDH1, SLC4A5, IFNK, SERPINE2, GRIN1, FBXO38, PML, KLK8, KLF10, MBD2, NEURL1B, PRKCQ, SUMO1, ITGAV, FAF1, NISCH, HCFC1, SHCBP1L, RBFOX2, LGALS3, CYP7B1, LGALS9B, SMAD3, IFNE, TCF7L2, ILK, SLC45A2, ITGB6, MYOC, SEPTIN7, DGKI, SLC4A9, KCTD17, SERPINF2, GIT1, LZTS2, WASF2, RNF133, PRKCA, KIF1A, SMG8, MTHFD2L, TMEM223, TYRO3, PPIE, ZMPSTE24, NR3C1, HMGB1, PAX9, HIF1AN, JUND, EXO1, DYNC1LI1, L3MBTL1, GRPR, GBP5, JAG2, PPEF1, HSD17B3, VANGL2, IL34, RTEL1, PTAFR, STARD3, SEMA3G, ITGA5, PCK1, TNFRSF21, LGALS9, TIMP1, PTPRR, IFNA2, TTBK2, PPP1R17, H4C6, GPR158, FGF7, SOX3, OAS2, IL31RA

Column: peerj-13-20467-s006.xlsx-c5_go_v2023_2_Hs_symbols-Unnamed_494
Genes (343): SYT7, ST13, OR2V1, GLIPR2, SLC25A13, RNF7, NHERF1, NOD1, KLK9, PI4K2B, TSKU, PCLAF, PLD3, GBX1, EXO5, ROBO1, INO80B, MGAT4D, KLHL1, KCNJ15, SEPTIN5, NKX2-5, VIL1, TMEM35A, PLK1, PPT1, FLRT2, ITPR1, RGS14, PTHLH, MYO1E, PPIG, PRR7, HIPK2, SERPINF2, WDR1, ITGB1, SHANK3, MTF2, EIF2AK1, IFNW1, UBA1, JHY, PPP1R9B, PCP4, TIMM13, SMG9, KIF3A, EXOSC3, SHLD1, ING2, RAB11FIP3, LMO4, SLC52A1, GNGT1, GNAT3, YJU2, LYN, MELK, SYNE1, RNF111, RABGEF1, UNC5C, SDC2, PPEF2, TGM2, OR2W3, NEUROG1, KLF11, EPHA8, RAPH1, UQCC2, MRPL44, LYPD4, FAF2, G6PD, UCHL5, NKG7, MBD3, SFN, PIGM, NLRP10, LMNA, MATN1, GOLGA8B, TTC8, SLC4A8, INSRR, NTRK3, INHBB, VTCN1, SLC17A2, FGF2, UGCG, ITGAE, LIFR, MBL2, FGF17, NETO1, NGDN, GUCY1A1, SART1, TCIRG1, FBXW7, SPRY2, SGCZ, MORF4L2, PRELID3B, SP3, XIAP, GATA3, SMAD4, RAF1, EXOC3, RAP1GAP, ERLIN2, PSEN1, NCK1, WTAP, PEF1, HTR1B, NCS1, RBFOX1, IL33, HFE, YES1, DNM1L, SUV39H1, NR1H2, PRKN, LRRC19, NIBAN2, SEMA4A, WASL, USP6NL, NPRL3, FGF20, GIT2, MTHFR, STK17A, OR6K2, EIF4E2, PTGDS, LGALS1, PRKACA, LIMS1, SCMH1, NDC80, ECM1, PPP1R1B, PPM1F, CYP8B1, IL6R, NEURL2, MRPS18A, TADA3, TMEM242, RNF139, PCID2, SLC46A3, PBX1, ELP2, SIRT6, H4C8, LIF, FARS2, E2F1, DGKK, HCK, GATA4, ESPN, SH3RF1, SLC6A3, FGR, SFRP1, KIF14, P2RX1, NEURL3, TLR2, MTOR, MDM2, GABRR2, WNT11, ZNRF4, PDSS1, MEIOC, FGFR2, RPL26, SPATA31A5, TRPV1, RNF24, SOCS4, ITGA8, IL18, PRM3, NCBP1, KCTD7, ULK2, XKR4, MUSK, ZNF224, EP300, MACF1, FOSL2, PDPK1, RAB22A, GPR15LG, RUVBL1, GJB5, NDUFC2-KCTD14, PLEC, MS4A1, HDAC10, THBS1, HOXD9, TACC2, GRAMD1C, SEMA3D, PDGFB, SAXO6, MMP26, WASF3, IFNG, GPR143, PAQR7, FBXW11, SOS1, MEF2C, IRAG2, SOX8, KRT1, ROCK1, HCLS1, ENO4, YWHAB, VASP, HKDC1, STK11, PARP10, PDCL3, HMGB2, TYROBP, LARP7, OTOF, RAN, LY86, INPP5E, SERPING1, MAVS, PUM2, PLA2G1B, SNORC, PXK, TWIST1, GPRC5B, IL36A, LSM14A, FREY1, ZNF703, SERTAD2, IL5, USP50, IL12A, HNMT, GRIN2A, SLC5A3, SFRP2, F2, SYT4, ESR1, LGALS9C, KCNMB4, TRDMT1, GAK, RPS3, FBXO45, IGF1, HSPB1, OPRD1, NOS3, JUP, ZFPM2, SNCA, GM2A, MAPK1, PRKCZ, DYNLT1, INO80, NDUFA10, KCNK5, STXBP2, HSD17B7, H4C1, DPH6, OAS3, SLC4A2, WNT3, NCOR2, KRT78, XDH, TAF5L, PRKAG2, SEPTIN9, SPP1, GCNT1, FAM184A, PCK1, HERC5, MGST2, RHOD, KIF1B, ERAP1, GUF1, TMEM64, SCN2A, IFNA21, PCDH15, TRPM8, NR4A1, KLK14, SPDYA, STX17, EXT1, TRIM28, MDK, TNIP1, SYK, RIC8A, NHLRC1, MSX2, TSG101, RBFOX3, FKBP1B, USP53, NR1H4, PARD3, PNISR, PAX6, SIRT1, STARD3NL, TTK, TRIM23, NOS2

Column: peerj-13-20467-s006.xlsx-c5_go_v2023_2_Hs_symbols-Unnamed_495
Genes (347): TMEM70, SMO, PDCD6, MMP27, PBX2, TTC9, IGF1, SH3RF2, RNF26, SPATA31A6, UBE2B, VILL, MTRR, KNG1, INPP5F, FRS2, MECP2, SLC5A5, TAF6, FAM111A, PLPP3, SLC5A1, MPL, LMNB1, OR6K3, PPIH, NEURL3, PELP1, GNA11, MKNK1, ITGB2, RANBP1, MYBBP1A, IFNGR1, MSR1, D2HGDH, PPT2, IRAK1, PLD4, LAS1L, PPP1R2, H4C11, ULK1, DPYD, SPART, NDUFS1, PPP1R3F, RPL38, NR1H3, KIF20B, PIGN, PNN, UBA52, DYNLT3, RSF1, TREX1, KCNN1, MEFV, SEMA3E, IGF2BP1, SH3PXD2B, ENPP2, GOPC, ULK3, NDEL1, OSBP, SOCS5, MT1A, HSPB6, TRIM27, ETAA1, IFNA4, NKX2-3, PPP3CA, PARD6A, PCDHAC2, KANSL3, UFD1, SRC, GADD45A, PDPK1, NKX3-2, ZIC3, HDAC2, RBM10, HERC6, PRDM12, SPTAN1, SLC52A2, LGALS2, IL6, IL6ST, HMGCR, PPARA, FCAR, ZNF383, MCIDAS, EIF4E3, SHLD2, GLUL, GBX2, PI4KA, RUVBL2, HTR1D, HOGA1, TRPV1, NCK2, LNPEP, XAB2, MACF1, PLA2G2C, LRRK1, HSD3B1, SLC2A1, SNF8, LIN37, KLK6, TAF1, UNC5D, GPR157, SMPDL3A, SERPINH1, VAV1, XKR5, GATA5, LACC1, GJB6, INO80C, RAB23, ROBO2, NIPA1, MAP10, KCNJ8, PTGES, KIF1C, TRIP4, PCDHB13, MBD4, RNF8, KRT79, GRIP1, PGC, ZP3, GCSAM, PCNA, WDR45, KCNJ16, PDSS2, KCNK6, SLC25A14, EXOC3L1, VCP, FGF20, WNT5A, RGS7BP, RNF14, SLC17A3, STXBP3, STOML2, TTL, PROM2, MDM4, ZAP70, MEN1, EXOSC4, MTHFR, NLRP5, ELP3, RBFOX2, OXTR, NRBF2, STIL, ITGAX, STK38, RAP2A, RAB10, SLC4A3, KDR, OCIAD2, RAB11A, HDAC1, KLF12, WDFY1, NDE1, PRLH, TNIP2, SETD4, GATA4, NDC1, SYT9, RAC1, LOX, UQCC3, YTHDC1, MICB, PDE3B, SEPTIN6, FBXO7, TACR1, TFAP2B, TADA3, NDUFA11, SGSM3, RAB11FIP4, RHOU, GREM1, EXTL3, HABP4, SIK1, SCN2B, FGF18, PTK2B, GABRR3, IFNL1, RNF112, LMX1A, WASHC2C, ZSWIM2, GLMN, PDE4B, INHBB, H4C9, TIMM17A, ESPNL, ITPR2, GNA12, NIBAN2, PRMT7, HIPK3, PRKCA, SDR16C5, SASH3, ECSIT, NOD2, TAF1B, PRRT1, LGMN, LTA, NEUROG2, PDCD6IP, ZBTB20, KLK5, MEPCE, GPRC5A, MRPL45, LYPD5, VCL, HMOX1, HDAC3, FCER2, TTN, SFPQ, DGKQ, MRPS18B, MAPK15, EPB41, OR2V2, SYT11, MTPN, PRKD2, SLC10A1, GAS7, E2F2, UBASH3A, ERBIN, IL36B, FGFR3, INHA, GNAZ, SKP2, IL12B, ESR1, SPI1, TMPRSS3, PAQR8, PLEKHM3, STX18, WDR1, LIG4, STK11, IL1A, NHLRC3, GRIN2B, SGK1, WNT3A, NR2C1, GUCY1B1, DOCK1, EIF4G1, FH, INO80B, RICTOR, HR, SYT5, EYA1, HDAC6, NREP, RALA, RASAL1, IP6K2, SYT10, YWHAG, NOTCH1, TNF, NCBP2, HOMER1, LY9, MCF2, MCOLN1, NUAK1, EPHB1, NLRP11, FGF21, NIN, SH3BP1, SESN2, NF1, TBX20, FAM20A, MYO9B, MPO, KIF3B, PARP3, SOX9, VAMP5, TRPV4, SLAMF1, FOXA1, NHEJ1, TUBB4A, FLNA, SERTAD3, FLRT3, FASTK, ITGAL, TIGAR, SOD3, PRKG1, SEMA4B, ROCK2, PSEN2, THOP1, STK17B, SLC47A1, SACK1D, MEA1, P2RX7

Column: peerj-13-20467-s006.xlsx-c5_go_v2023_2_Hs_symbols-Unnamed_496
Genes (351): FASTKD1, ITGB1, FAM111B, PPARGC1B, SLC5A3, LRAT, KIF26A, GNB3, XRN2, ROMO1, SYK, GAD1, P2RX1, HDAC2, TCTN3, TAF7, DOCK10, SYT7, KLF13, RAB14, TWF1, SCGB1A1, KLK8, KCNN2, RABEP1, WDR1, GATA6, IL1B, NEUROD2, PARD6B, MCOLN2, NDC80, IFNA5, STXBP5, FGFR4, MKKS, LTF, FANCE, RNF113A, GDF11, SLC52A3, DAB2, SREBF1, IPO5, PIGO, NKD2, PBX3, ITGAM, H4C12, EDN1, FCGR1A, PRPS1, INHBA, NDUFS2, LY96, RACK1, MIF, EREG, TACR2, VANGL2, LAT, VSIR, DYRK3, NOVA1, MSR1, PPP2CA, MMP28, HSBP1, OSBPL8, PTN, STUB1, RBM11, HSPG2, DGKZ, SEMA3F, IFNGR2, RAB11FIP3, MDM2, TAF6L, RTCA, OR2W1, INO80, MERTK, KIF4A, HPD, SPATA31A7, IVL, MEFV, SLC12A2, POLDIP3, GM2A, GNA12, VSTM4, PRKCD, PARP9, GNPDA1, EXOSC5, ETFA, KIF20A, IRAK1, SLC22A12, TIMELESS, TUNAR, UBAP1, GPRC5B, SERPINI1, SLC26A5, ELANE, WIPI1, WHR1, RELN, PQBP1, HNRNPU, NKAP, SLC4A4, UPP1, MYCBP2, PLD6, FMN2, WDR45B, KEL, GRM5, GJB7, UFL1, RNF144A, FSHB, SORL1, VSIG4, SLC2A2, ZP4, MT1B, TNFRSF11B, INO80C, NOS1AP, SAE1, GNB1, SMUG1, FAM20B, MDK, WNK1, NUAK2, PPIL1, TSC1, INO80D, NDEL1, LYPD6, RBFOX3, NDUFA12, IL7, PROK2, E2F3, STX19, HMGCS1, HJV, KAT2A, MIIP, YTHDF2, RAB24, HAMP, RIC1, DQX1, OR6K6, KCNK7, TAF1, SFPQ, MAP1A, PDE4D, PLEKHO1, SEMA4C, TRRAP, HAP1, EYA2, LMNB2, EPHB2, TIMM17B, NR1H4, PECR, PEX2, SGIP1, IGF2BP2, FGF21, WNT7A, UMOD, KCNJ18, NKX6-1, NHP2, SHH, HERPUD1, NSF, ELP4, NCF1, PRR7, RAPGEF1, HDAC3, MRPL46, EPHA3, FGF22, FCER1A, LRRK2, IL36G, ZNF451, SP3, NEUROG3, TFR2, PSENEN, SEPTIN7, NRP1, MYBBP1A, PRKAG2, SH3RF3, INPP5J, FOXA2, MTSS1, MLC1, EZH2, SESN2, SLC25A18, TNFSF10, RIPPLY1, TNIP3, PPEF2, INTU, NLRP12, SYTL4, TTLL12, P2RY1, WHRN, PTGES2, NCKAP1L, MEI1, GPR158, SH2B1, SHC1, GBA1, MST1R, PGLYRP1, SNAI1, FGF19, MDGA1, EIF4EBP1, ROBO3, GADD45B, SRGAP1, TRIM32, EXOC3L2, SHPK, VDR, SNX6, RANBP9, RGS8, STK25, GUCY2C, RNFT1, OPRK1, PRRT2, HSD3B2, SET, SPAST, PDPN, WNT5A, TULP3, NR2E1, KCNQ1, SLC47A2, TMPRSS6, FLNA, NDFIP1, FLVCR2, STMN1, PDS5A, TARBP1, USP33, HELZ, PRLHR, NAIP, NLRC3, PRTN3, MROH2B, ZBTB1, LONP1, HOMER2, SOST, PPP1R2B, SCN3A, PDGFRA, MACO1, LGR4, RALB, NCBP2L, TAC1, SFRP1, XKR6, NIPA2, HDAC6, UBASH3B, EXTL3, TINAG, GCSAML, KRT8, IL17F, LILRB1, MAPK3, IL4, EVL, ITGB3, IGBP1, PDE3A, UQCR10, LMCD1, PCDHB15, PRPH2, NF2, SHLD3, GRK1, SLC6A3, PDGFA, MKNK2, RPL5, PAQR9, ZBTB7B, IRAK2, TNK2, NODAL, KLK6, METTL4, RNF31, PRKCB, LACRT, NPPA, UBE2N, GPER1, SLC17A4, TRIM71, SLAMF6, PLA2G2F, GRIP2, SPTBN1, LOXL3, TRPV2, MRPS18C, LGALS3, PEF1, KNL1, ZMIZ1, STK33, HTR1E, FBXW8, ENTR1, NKD1, IGF1R, MFAP1

Column: peerj-13-20467-s006.xlsx-c5_go_v2023_2_Hs_symbols-Unnamed_497
Genes (345): KNDC1, PDS5B, EZH2, ZCCHC4, MECP2, MEI4, TRIM34, WNT1, P2RX2, IRX1, TRPV3, RBM15, LOX, LTB, PARD3, DAGLA, PSG9, SLC4A10, INO80B, MT1E, MET, FMN1, USP9X, ITGAV, MEIOC, NCF2, KIF2A, FSHR, SLC16A1, FLOT1, TIMM21, EPHB3, SLC5A5, INHBB, ITGB4, HPDL, HAX1, UBAP1L, FGFRL1, WDFY1, TEX261, ZBTB16, SEMA4D, HLA-G, SRGAP2, EZR, SH2B2, EYA3, RNF114, YTHDF3, SETX, SLC4A5, FAM20C, IPO7, RAB15, IGF2, SPATA31C1, PATJ, PRPS1, SNX9, PEDS1, PCM1, LGALS7B, PRPS1L1, FCER1G, TAF7, GBA2, FASTKD2, RANGRF, KCNJ2, MSX2, MMP3, RAB27B, RBM14, HTATIP2, EIF4EBP2, PLPP1, ZC3HAV1, RABL3, GMFB, XIAP, HSBP1L1, LANCL1, PTGES3, NFAT5, KCNQ4, NR1I2, SCN3B, TMT1A, IL37, GOLGA4, TOR1A, SLAMF8, SLC17A5, WIPF1, RIC3, DGUOK, GPR161, NKD2, SH3BP1, GJC1, TCF21, SETBP1, NR2E3, PGS1, ZMIZ2, RPS14, KLF14, SLC30A1, KIF4B, KAT2B, NLRP13, IL4I1, STMN3, PDGFB, PBX4, TXN, STX1A, RNF144B, FERD3L, GBP1, SPTBN2, VAPA, FOXA2, GDF5, USP18, VEGFA, STOX1, MIB1, KIF20B, SEPTIN8, PSD, NDN, EVPL, IRAK4, NOTCH1, FCRL3, SH2D1A, LDB1, MLST8, RHOA, LMNTD1, SV2A, MLLT6, PLPP7, STX10, PRKD1, RTCB, HELZ2, LY96, LHX2, LYPD6B, GUCY2D, INO80D, UGGT1, NFKBIA, NFATC2IP, EP300, TASP1, INO80E, MTMR2, SPRED1, TMTC2, SPARC, FAM162A, PPIL2, MAPRE1, OR6M1, SPG11, GNPDA2, NCBP3, FGF2, NDUFA13, MRPL47, PPP2R5A, PPP1R2C, GRK2, NDFIP1, NKG7, PRKAA1, LPAR1, HSD3B7, REEP6, TARM1, PRSS21, PAX2, TINAGL1, OSM, TAAR5, PGLYRP2, SERPINI2, SEMA3G, LRCH1, LYAR, EPHA5, RNFT2, NSG1, PI4KB, SFRP2, SHLD1, RAB11FIP5, TAF10, IL20, OR2Y1, OR2W3, NUDT5, MAEA, DSTYK, HTR1F, GATAD2A, TLR9, IGF2BP3, TOMM20, WT1, NKX6-2, POLE2, NKX2-2, SHOX2, MRPS2, WDR45, UBD, WDR41, WAS, TACR3, EAF2, TOMM70, LAG3, SFN, NRP2, LILRB2, FANK1, TWF2, MKRN2, PFKFB1, INPP5K, HOMER3, HDAC4, PIGP, SYTL4, SHOC1, GRN, NLRP3, GAD2, IFNK, PRNP, SLC2A3, OPTN, PDGFRB, NIFK, RAPGEF1, HAPLN1, RRAGA, ELOVL3, IL7R, IFNA6, HEXA, SCRIB, UQCR11, MCOLN3, PDX1, MYDGF, P2RY2, DOCK2, SRF, KL, SOBP, HDGFL2, UBE2V1, JUP, EXOC3L4, PPM1D, FOXA3, RAD1, GPHN, GNA13, RNF4, NOVA2, KPNB1, YBX1, WDR47, FGF23, MYC, GOLGA8G, ESR1, XKR7, SND1, NDUFS3, GFER, PRKCD, NAV1, PLA2G3, EDNRB, PDGFRA, SHH, SLC25A33, SLC5A1, TSC2, HMGCS2, GRIPAP1, KCNN3, TARBP2, PTPN11, SLC25A22, PSEN1, SLC7A11, KRT80, MAP1B, NPVF, TANGO2, NIPAL1, ETFB, GPRC5C, PDPK1, RAPGEF2, IRAK2, TRIR, KCNK9, EXOSC6, E2F1, TG, H4C13, NEK11, PPIA, SIGIRR, HOPX, STK24, TNFSF10, USF1, MS4A3, SAXO6, ROBO4, RIPPLY2, SOX17, MYADM, TACR1, ITPR1, NOSTRIN, ELP5, RERE, GNB2, GADD45G, UBQLN1, LMO1, IL18, TWIST1
